Paper: PMC9342730
Source: Rummagene, which extracts columns of genes from supplementary tables. Genes are given as human symbols even where the study used another organism, and not in the table's order.

Column: pone.0266263.s017.xlsx-i_Pam3CSK4_h_Pam3CSK4-gene_symbol
Caption: H-KER stimulated with Pam3CSK4 differed in seven DEGs (p < 0.05, log2fold change >1; **S15 Table**)  DE Gs from IBH-KER + Pam3CSK4 versus H-KER + Pam3CSK4.(XLSX)  Click here for additional data file
Genes (7): CTSL BACH2 NPPC PGR H2AC25 STRA6 SOD2

Column: pone.0266263.s016.xlsx-i_IL4TNFL_h_IL4TNFL-gene_symbol
Caption: those were significantly upregulated and five were significantly downregulated in IBH-KER compared to H-KER (**S14 Table**)  DEGs from IBH-KER + allergic cytokine milieu versus H-KER + allergic cytokine milieu.(XLSX)  Click here for additional data file
Genes (16): IFIH1 GBP5 ETV7 HERC5 CXCL11 ISG15 ACTA1 IL34 TRIM22 CH25H LPAR1 CXCL10 IFI44L IFIT3 CTSL CHST2
